Paper: PMC5693617
Gene lists read by software from the paper's tables and supplementary files (Rummagene). Names were converted to human gene symbols, whatever the organism studied; row order is not kept.

Column: v1.xml-Table_1-GENE
Genes (6): ESRRA, KIF11, PDE4D, PDK1, POLA1, RRM1
